Gene lists read by software from the paper's tables and supplementary files (Rummagene). Names were converted to human gene symbols, whatever the organism studied; row order is not kept.

Genes (22): TLR1, KLRC2, HLA-C, HEY1, F3, TLR5, CSF1R, TLR3, TLR4, BATF, CD1D, HLA-DRB1, SIGLEC10, TLR6, IL13RA1, KLRD1, HLA-B, IFNB1, MAPK3, PNKD, MAPK1, REL
Column: Table1.xlsx-Table_S3-Supplementary_Table_3_Custom_supplement_gene_panel

Genes (149): CD6, CD37, MS4A1, SELL, RPN2, IL32, LAT, S100A10, TNFSF13B, TNFRSF25, LAT2, CD74, FYN, EOMES, BTG1, MYC, PIK3IP1, GZMB, ZNF683, TNFSF8, PCNA, JUN, RNASE6, LY86, PIK3AP1, LGALS1, CD8B, CD63, VPREB3, KLRB1, TNFSF10, HLA-DRA, IL23R, NKG7, CCL4, BCL2, ITGAE, BLNK, STAT4, RUNX3, CCR4, GIMAP5, XBP1, ITGA4, APOBEC3G, HLA-DMA, NAMPT, IKZF1, LIPA, CD48, CD4, HLA-C, CD40, CCL5, HLA-B, CD44, STAT3, CD27, CD69, RIPOR2, PASK, KLRF1, CTSW, GIMAP2, CD22, IL2RB, KLRC2, KLRC3, CD24, GZMK, GNAI2, BAX, KLRD1, IFNGR1, BCL6, IFITM3, VSIR, BLK, HLA-DQB1, FASLG, SELPLG, ANXA5, HLA-DRB1, PRF1, PRDM1, CD3G, IGBP1, CXCR4, PTPRC, NCOR2, TBX21, IL7R, BIRC3, TIGIT, HLA-DPA1, GNLY, CD5, IL4R, PAX5, DOCK8, GZMA, CXCR3, LTB, TCF7, BCL11B, POU2AF1, CD7, LEF1, STAT5A, CD52, IFITM2, JUNB, LCK, ZAP70, LGALS3, ICOS, LAMP1, RORA, ARL4C, PDIA6, TRAT1, GAPDH, FOXP1, CD3D, FYB1, DUSP4, YBX3, CD3E, GZMH, KLRK1, IRF4, AIM2, CCND2, RGS1, CD2, CD247, ITGB2, CCR7, DUSP2, CST7, CCR5, STAT6, TCL1A, IKZF2, CD8A, FCGR3A, KLRC1, ADA, CD79B
Column: Table1.xlsx-Table_S7-Supplementary_Table_7_DEG_in_sepsis_vs_control

Genes (122): CCR7, BTG1, TBX21, IL18RAP, PRF1, DOCK8, GIMAP2, CCL5, CXCR3, LYN, TRIB2, RGS1, IL23R, GIMAP5, LAT2, CTSW, CD6, GZMK, ITGB2, IL4R, TNFRSF25, CD7, LGALS1, CD5, FAS, CD247, DUSP4, CD27, HLA-C, SELL, ANXA5, CBLB, ITGAE, KLRB1, HLA-DRB1, HLA-B, GZMH, CST7, JUNB, BIRC3, CXCR4, ITGA4, CD37, BAX, CD8A, GZMA, APOBEC3G, CD2, YBX3, TXK, RORA, FOXP1, CD48, PASK, FCER1G, BCL11B, CX3CR1, CCR5, KLRC3, HLA-A, TCF7, CD74, CD3G, PDIA6, IL32, IFNGR1, ZNF683, PIK3IP1, TRAT1, STAT5A, IFITM2, EOMES, GNAI2, IGBP1, GNLY, CD63, CASP5, DUSP2, ICOS, CD79A, GZMB, S100A10, BIN2, MAPK1, IL7R, KLRD1, KLRK1, LCK, CD4, NCOR2, CCL3, CD44, CCL4, XBP1, CD3E, PTPRC, ADA, IL2RB, RUNX3, ARL4C, LEF1, LAT, TNFSF10, LTB, NKG7, IFITM3, CD8B, CD3D, LGALS3, GAPDH, CCND2, HLA-DRA, JUN, KLRC1, LTA, CD52, HLA-DPA1, SELPLG, IKZF1, FYN, RIPOR2, FYB1
Column: Table1.xlsx-Table_S8-Supplementary_Table_8_DEG_in_sepsis_vs_bacteriema

Paper: PMC12591961
